Paper: PMC13812462 (part 1 of 2)
Source: Rummagene, which extracts columns of genes from supplementary tables. Genes are given as human symbols even where the study used another organism, and not in the table's order.

Column: 42003_2026_10758_MOESM5_ESM.xlsx-AP-MS_Endogenous-Bait
Genes (20): AFG2A, AFG2B, CINP, EIF6, GTPBP4, MDN1, NOB1, NOP56, PA2G4, PES1, RPL10A, RPL28, RPLP0, RPS2, RPS3, RPS3A, TSR1, UTP11, UTP18, UTP4

Column: 42003_2026_10758_MOESM5_ESM.xlsx-AP-MS_Endogenous-Gene_names
Genes (1594): AARS1, AATF, ABCD3, ABCE1, ABCF1, ABCF2, ABHD10, ABLIM1, ABT1, ACAD11, ACADVL, ACAP2, ACAT1, ACIN1, ACLY, ACOT7, ACOT9, ACP1, ACSL3, ACSL5, ACTB, ACTG1, ACTL6A, ACTN1, ACTN4, ACTR1A, ACTR2, ACTR3, ADAR, ADIRF, ADNP, ADNP2, ADO, ADSL, AFG2A, AFG2B, AFG3L2, AHCTF1, AHCY, AHNAK, AHSA1, AIFM1, AIMP1, AIMP2, AKAP12, AKAP8, AKAP8L, AKNA, ALDH18A1, ALDH1A3, ALDH1B1, ALDOA, ALYREF, ANKFY1, ANXA1, ANXA5, AP2A1, AP2A2, AP2B1, AP2M1, AP3B1, AP3D1, AP3M1, AP3S1, API5, APOB, APOBEC3C, APOD, AQR, ARCN1, ARF4, ARG1, ARGLU1, ARHGAP35, ARHGEF10, ARHGEF12, ARID1A, ARIH1, ARL6IP4, ARPC1B, ARPC2, ASCC3, ASNS, ASPH, ASS1, ATAD2, ATAD3A, ATAD3B, ATOX1, ATP1A1, ATP2A2, ATP5F1A, ATP5F1B, ATP5F1C, ATP5ME, ATP5MG, ATP5PD, ATP5PO, ATRX, ATXN2L, AURKB, AZGP1, BAG2, BANF1, BAZ1A, BAZ1B, BCAS2, BCCIP, BCLAF1, BIRC2, BLMH, BLOC1S2, BMS1, BOLA2, BOP1, BPTF, BRCC3, BRD1, BRIX1, BSG, BUB3, BUD31, BYSL, C1QBP, C1orf35, CACTIN, CAD, CALML5, CALR, CALU, CAMK2D, CAMSAP3, CAND1, CANX, CAP1, CAPN1, CAPN2, CAPRIN1, CAPZA1, CAPZA2, CAPZB, CARM1, CARMIL1, CASP14, CAT, CAV1, CAVIN1, CBX1, CBX3, CBX5, CBX8, CCAR2, CCDC12, CCDC124, CCDC137, CCDC47, CCDC59, CCDC86, CCDC9, CCNDBP1, CCNL1, CCT2, CCT3, CCT4, CCT5, CCT6A, CCT7, CCT8, CD44, CDC37, CDC40, CDC42BPA, CDC5L, CDSN, CEBPB, CEBPZ, CENPF, CENPV, CFL1, CGN, CHAF1A, CHAF1B, CHAMP1, CHCHD1, CHCHD3, CHD1, CHD2, CHD4, CHERP, CHTOP, CINP, CIRBP, CKAP4, CKB, CLIC1, CLINT1, CLK3, CLNS1A, CLTC, CLU, CMSS1, CNBP, COIL, COPA, COPB1, COPB2, COPE, COPG1, CORO1B, CORO1C, CORO2A, COX5A, COX6B1, CPEB4, CPNE7, CPOX, CPSF1, CPSF2, CPSF3, CPSF6, CPSF7, CPT1A, CRBN, CREB1, CRKL, CRNKL1, CS, CSDE1, CSE1L, CSNK1A1, CSNK2A2, CSRP2, CSTA, CSTB, CSTF1, CSTF2, CTCF, CTNNA1, CTNNB1, CTNND1, CTPS1, CTSB, CTSD, CTTN, CUL1, CUL4A, CUL5, CWC25, CYC1, DAP3, DARS1, DAZAP1, DBN1, DBT, DCAF1, DCAF13, DCAF7, DCD, DCTN4, DCTPP1, DDB1, DDOST, DDX1, DDX10, DDX17, DDX18, DDX20, DDX21, DDX23, DDX24, DDX27, DDX28, DDX31, DDX39A, DDX39B, DDX3X, DDX41, DDX46, DDX47, DDX49, DDX5, DDX50, DDX51, DDX52, DDX54, DDX55, DDX56, DDX6, DECR1, DEK, DHRS2, DHX15, DHX30, DHX33, DHX36, DHX37, DHX38, DHX9, DICER1, DIMT1, DKC1, DLD, DNAJA1, DNAJA2, DNAJA3, DNAJA4, DNAJB11, DNAJB6, DNAJC10, DNAJC16, DNAJC9, DNTTIP2, DOCK7, DPM1, DPP7, DPP9, DPYSL2, DRG1, DSC1, DSC3, DSG1, DSG2, DSP, DST, DSTN, DYNC1H1, EBNA1BP2, EEF1A2, EEF1B2, EEF1D, EEF1G, EEF2, EFHD2, EFR3A, EFTUD2, EHD2, EHD4, EHMT1, EHMT2, EIF2AK2, EIF2S1, EIF2S2, EIF3A, EIF3B, EIF3D, EIF3E, EIF3F, EIF3G, EIF3H, EIF3I, EIF3K, EIF3L, EIF4A1, EIF4A3, EIF4B, EIF4E, EIF4G1, EIF4H, EIF5B, EIF6, ELAVL1, ELOA, ELOC, ELOF1, EMD, EMG1, EML4, ENO1, EPB41L2, EPB41L5, EPM2A, EPPK1, EPRS1, ERAL1, ERBIN, ERH, ERI1, ERICH5, ERLIN1, ERP44, ESF1, ESRP1, ESYT2, EVPL, EWSR1, EXOSC10, EXOSC2, EXOSC3, EXOSC4, EXOSC5, EXOSC6, EXOSC7, EXOSC9, EZR, FABP5, FAM120A, FAM32A, FAM3C, FAR1, FARP2, FARSA, FARSB, FASN, FAU, FBL, FBLL1, FBXO11, FBXO21, FBXO22, FBXO3, FBXO31, FCF1, FDPS, FEN1, FHL2, FHL3, FIP1L1, FKBP4, FLII, FLNA, FLNB, FLNC, FLOT1, FLOT2, FMNL2, FMR1, FN1, FN3KRP, FRG1, FSCN1, FTSJ3, FUBP1, FUBP3, FUS, FXR1, FXR2, G3BP1, G3BP2, G6PD, GALK1, GANAB, GAPDH, GAR1, GART, GATAD2A, GATAD2B, GCN1, GCNT1, GDF15, GEMIN4, GFPT1, GGCT, GLG1, GLS, GMPPA, GMPS, GNAI2, GNAI3, GNAQ, GNAS, GNB1, GNB2, GNL1, GNL2, GNL3, GOLGA4, GPATCH1, GPATCH4, GPC1, GPI, GPN3, GRSF1, GRWD1, GSDMA, GSN, GSR, GSTO1, GSTO2, GSTP1, GTF2F2, GTF2I, GTF3C2, GTPBP4, H1-0, H1-10, H1-2, H1-4, H2AC18, H2AC21, H2AC6, H2AX, H2BC11, H2BC12, H2BC14, H2BC21, H2BC26, H2BC3, H2BC5, H3-7, H3C1, H3C15, H4C1, HACL2, HADHA, HADHB, HCFC1, HDAC1, HDAC2, HDAC6, HEATR1, HELZ, HLTF, HMGA1, HMGA2, HMGB1, HMGB2, HMGN1, HMGN2, HMGN4, HNRNPA0, HNRNPA1, HNRNPA2B1, HNRNPA3, HNRNPAB, HNRNPC, HNRNPD, HNRNPDL, HNRNPF, HNRNPH1, HNRNPH2, HNRNPH3, HNRNPK, HNRNPL, HNRNPM, HNRNPR, HNRNPU, HNRNPUL1, HP1BP3, HSD17B10, HSD17B12, HSD17B4, HSDL2, HSP90AA1, HSP90AB1, HSP90B1, HSPA4, HSPA5, HSPA6, HSPA8, HSPA9, HSPB1, HSPD1, HSPH1, HUWE1, HYOU1, IARS1, IDH1, IDH3B, IGF2BP2, IGF2BP3, IK, ILF2, ILF3, IMMT, IMP3, IMP4, IMPDH2, INCENP, INPP5K, IPO4, IPO5, IPO8, IQGAP1, ISOC2, ITGA3, ITGB1, ITGB4, ITPR3, ITPRID2, IVNS1ABP, JAK1, JUNB, JUND, JUP, KARS1, KAT7, KCMF1, KCTD5, KDM1A, KDM1B, KDM2A, KHDRBS1, KHSRP, KIF23, KIF2A, KIF3B, KIF5B, KMT2A, KPNA1, KPNA2, KPNA4, KPNA6, KPNB1, KPRP, KRI1, KRR1, KRT18, KRT19, L3MBTL3, LACTB, LAMB3, LANCL1, LARP1, LARP4, LARP7, LARS1, LAS1L, LASP1, LBR, LCN1, LDHA, LDHB, LEMD2, LGALS1, LGALS3, LGALS3BP, LGALS7, LIG3, LIMA1, LLGL2, LLPH, LMNA, LMNB1, LMNB2, LONP1, LRBA, LRCH3, LRPPRC, LRRC47, LRRC59, LRRFIP2, LSG1, LSM12, LSM14A, LSM14B, LSM8, LSR, LTF, LTV1, LUC7L, LUC7L2, LUC7L3, LUZP1, LYAR, LYN, LYZ, MACROH2A1, MACROH2A2, MAFG, MAGEB2, MAGOHB, MAK16, MAP2K3, MAP4, MAP7, MAPK1, MARK2, MAT2A, MATR3, MBD2, MCM2, MCM3, MCM4, MCM5, MCM6, MCM7, MDC1, MDH2, MDN1, MECP2, METAP1, METAP2, MFAP1, MIB1, MICAL1, MIF, MISP, MKI67, MOB2, MOV10, MPHOSPH10, MPHOSPH8, MPRIP, MRM3, MRPL1, MRPL10, MRPL11, MRPL12, MRPL13, MRPL14, MRPL15, MRPL17, MRPL18, MRPL19, MRPL2, MRPL20, MRPL21, MRPL22, MRPL23, MRPL24, MRPL27, MRPL28, MRPL3, MRPL33, MRPL37, MRPL38, MRPL39, MRPL4, MRPL40, MRPL41, MRPL43, MRPL44, MRPL45, MRPL46, MRPL47, MRPL48, MRPL49, MRPL50, MRPL53, MRPL57, MRPL58, MRPS10, MRPS11, MRPS12, MRPS14, MRPS15, MRPS16, MRPS18B, MRPS18C, MRPS2, MRPS21, MRPS22, MRPS23, MRPS24, MRPS25, MRPS26, MRPS27, MRPS28, MRPS30, MRPS31, MRPS33, MRPS34, MRPS35, MRPS5, MRPS6, MRPS7, MRPS9, MRTO4, MSN, MTA1, MTA2, MTDH, MTHFD1, MTHFD1L, MTHFD2, MTMR14, MTPAP, MTREX, MVB12A, MYBBP1A, MYCBP, MYH10, MYH14, MYH9, MYL6, MYL9, MYO18A, MYO1B, MYO1C, MYO1D, MYO1E, MYO5A, MYO5B, MYO5C, MYO6, MYOF, N4BP3, NAA15, NAMPT, NAP1L1, NAP1L4, NARS1, NASP, NAT10, NAXE, NCBP1, NCCRP1, NCOA5, NDUFA10, NDUFA5, NDUFA9, NDUFS1, NDUFS2, NDUFS3, NDUFS6, NDUFS7, NEFM, NELFB, NELFE, NFIC, NGDN, NHP2, NIFK, NIP7, NIPBL, NKAP, NKRF, NLE1, NMNAT1, NOB1, NOC2L, NOC3L, NOC4L, NOL10, NOL11, NOL6, NOL7, NOL8, NOL9, NOLC1, NOM1, NONO, NOP10, NOP14, NOP16, NOP2, NOP53, NOP56, NOP58, NOSIP, NPEPPS, NPM1, NPM3, NQO1, NSA2, NSD3, NSUN2, NT5C2, NT5E, NTPCR, NUCLEOLIN, NUDC, NUDT16L1, NUDT21, NUFIP2, NUMA1, NUP107, NUP133, NUP153, NUP155, NUP160, NUP205, NUP210, NUP214, NUP35, NUP43, NUP50, NUP58, NUP85, NUP88, NUP93, NUP98, NXF1, OAT, OLA1, ORC1, OSBPL3, OTUB1, OTUD4, P4HB, PA2G4, PABPC1, PABPC4, PABPN1, PACSIN3, PAICS, PAK1IP1, PAK6, PALLD, PARK7, PARN, PARP1, PBRM1, PCBP1, PCBP2, PCK2, PCM1, PCMT1, PCNA, PDCD11, PDCD2, PDCD2L, PDIA3, PDIA4, PDIA6, PDLIM7, PDP1, PDS5B, PELO, PELP1, PES1, PFKFB2, PFKFB3, PFKFB4, PFKL, PFKM, PFKP, PFN1, PFN2, PGAM5, PGK1, PGM3, PHB1, PHB2, PHF6, PHGDH, PHIP, PHLDA2, PIGR, PIK3C2A, PINX1, PIP, PKM, PKP2, PKP3, PKP4, PLEC, PLEKHA6, PLIN3, PLRG1, PM20D2, PNN, PNO1, PNPLA6, POGZ, POLDIP2, POLDIP3, POLR1A, POLR1C, POLR1E, POLR1G, POLR2A, POLR2B, POLR2C, POLR2E, POLR2H, POLR2L, POLRMT, PON2, POP1, POTEF, PPA1, PPA2, PPHLN1, PPIA, PPIB, PPIG, PPIH, PPIL1, PPIL2, PPIL4, PPM1A, PPM1B, PPM1G, PPP1CA, PPP1CB, PPP1CC, PPP1R12A, PPP1R13L, PPP1R9B, PPP2R1A, PPP2R2A, PPP6C, PPP6R3, PRDX1, PRDX2, PRDX3, PRDX4, PRDX6, PRICKLE3, PRKCSH, PRKDC, PRKRA, PRMT1, PRMT3, PRMT5, PRP4K, PRPF19, PRPF3, PRPF31, PRPF38A, PRPF38B, PRPF4, PRPF40A, PRPF6, PRPF8, PRRC2A, PRRC2C, PSAT1, PSIP1, PSMA1, PSMA4, PSMA5, PSMA6, PSMB1, PSMC1, PSMC2, PSMC3, PSMC4, PSMC5, PSMC6, PSMD1, PSMD11, PSMD13, PSMD14, PSMD2, PSMD3, PSMD4, PSMD6, PSMD7, PSME3, PSPC1, PTBP1, PTBP3, PTCD3, PTMA, PTPN11, PTPRG, PTRH1, PTS, PUF60, PUM3, PURA, PWP1, PWP2, PXN, PYCR1, PYCR2, PYGB, PYGL, PYGM, QPCTL, RAB18, RAB3B, RAB7A, RAC2, RACGAP1, RACK1, RAD18, RAD21, RAE1, RAI14, RALY, RAN, RANBP1, RANBP2, RANGAP1, RARS1, RBBP4, RBBP6, RBBP7, RBM10, RBM12B, RBM14, RBM15, RBM17, RBM19, RBM22, RBM25, RBM28, RBM3, RBM34, RBM39, RBM8A, RBMX, RBMXL1, RBX1, RCC1, RCC2, RCL1, RCN1, RCN2, REXO4, RFC1, RFC3, RFC4, RFC5, RGPD5, RHOF, RHOG, RICTOR, RIF1, RIOK1, RNF2, RNH1, RNMT, RNPS1, RO60, ROCK1, ROCK2, RP9, RPA1, RPA2, RPF1, RPF2, RPL10, RPL10A, RPL11, RPL12, RPL13, RPL14, RPL15, RPL18, RPL18A, RPL19, RPL21, RPL22, RPL22L1, RPL23, RPL23A, RPL24, RPL26, RPL27, RPL27A, RPL28, RPL29, RPL3, RPL30, RPL31, RPL32, RPL34, RPL35, RPL35A, RPL36, RPL36AL, RPL37, RPL37A, RPL38, RPL4, RPL5, RPL6, RPL7, RPL7A, RPL7L1, RPL8, RPL9, RPLP0, RPLP1, RPLP2, RPN1, RPN2, RPP30, RPS10, RPS11, RPS12, RPS13, RPS14, RPS15, RPS15A, RPS16, RPS17, RPS18, RPS19, RPS19BP1, RPS2, RPS20, RPS21, RPS23, RPS24, RPS25, RPS27, RPS27A, RPS27L, RPS28, RPS29, RPS3, RPS3A, RPS4X, RPS5, RPS6, RPS7, RPS8, RPS9, RPSA, RRAS2, RRBP1, RRP1, RRP12, RRP15, RRP1B, RRP36, RRP7A, RRP8, RRP9, RRS1, RSF1, RSL1D1, RSL24D1, RTCB, RUVBL1, RUVBL2, S100A4, S100A6, S100A7, S100A8, S100A9, SACK1B, SACK1H, SAFB, SAMD1, SAMHD1, SAP18, SAP30BP, SARNP, SART1, SART3, SAV1, SBF1, SBSN, SCAF11, SCGB1D1, SCYL2, SDC1, SDC4, SDF2L1, SDF4, SDHA, SEC13, SEC16A, SEC23A, SEC23B, SEC23IP, SEC24C, SEC61A1, SEH1L, SENP1, SEPTIN7, SEPTIN9, SERBP1, SERPINA12, SERPINB1, SERPINB12, SERPINB3, SERPINB4, SERPINB7, SERPINH1, SF1, SF3A1, SF3A2, SF3A3, SF3B1, SF3B2, SF3B3, SF3B4, SF3B5, SF3B6, SFN, SFPQ, SGPL1, SHKBP1, SHMT2, SIAH1, SIPA1L3, SIRT1, SIRT5, SKP1, SLAIN2, SLC16A1, SLC16A3, SLC1A5, SLC25A1, SLC25A10, SLC25A11, SLC25A12, SLC25A13, SLC25A22, SLC25A3, SLC25A39, SLC25A4, SLC25A5, SLC25A6, SLC2A1, SLC3A2, SLC7A5, SLIRP, SLTM, SLU7, SLX9, SMARCA2, SMARCA4, SMARCA5, SMARCC1, SMARCC2, SMARCD2, SMARCE1, SMC1A, SMC3, SMC4, SMC5, SMC6, SMCHD1, SMNDC1, SMU1, SNAP23, SND1, SNIP1, SNRNP200, SNRNP27, SNRNP40, SNRNP70, SNRPA, SNRPA1, SNRPB2, SNRPD1, SNRPD2, SNRPD3, SNRPE, SNRPF, SNU13, SNW1, SON, SP3, SPATS2, SPATS2L, SPEN, SPIN1, SPTAN1, SPTBN1, SPTLC1, SQSTM1, SREK1IP1, SRFBP1, SRP14, SRP68, SRP72, SRP9, SRPK1, SRRM1, SRRM2, SRRT, SRSF1, SRSF10, SRSF11, SRSF2, SRSF3, SRSF5, SRSF6, SRSF7, SRSF9, SSB, SSBP1, SSH1, SSR4, SSRP1, STAU1, STIP1, STK3, STK38, STK38L, STK39, STOML2, STRAP, STT3B, SUB1, SUCLA2, SUGP2, SUMO1, SUMO2, SUN1, SUN2, SUPT16H, SUPT5H, SUPT6H, SURF6, SUZ12, SVIL, SYNCRIP, TAB1, TAB2, TAF15, TAF2, TAF4, TALDO1, TARS1, TASOR, TASOR2, TBK1, TBL2, TBL3, TCF25, TCF7L2, TCOF1, TCP1, TEAD1, TECPR2, TECR, TES, TEX10, TFAM, TFAP4, TFB1M, TFB2M, TFG, TFRC, TGM1, TGM3, THOC1, THOC2, THOC6, THRAP3, TIMM23, TIMM44, TIMM50, TJP1, TKT, TLN1, TMA16, TMA7, TMED10, TMED2, TMED9, TMEM201, TMEM214, TMEM33, TMOD3, TMPO, TMSB10, TOM1L2, TOMM40, TOP1, TOP2A, TOP2B, TOR1AIP2, TOR4A, TP53BP1, TPD52L2, TPI1, TPM1, TPM2, TPM3, TPM4, TPR, TPX2, TRA2A, TRA2B, TRAF2, TRAP1, TRIM21, TRIM25, TRIM26, TRIM27, TRIM28, TRIM32, TRIM41, TRIM47, TRIM5, TRIP12, TRMT10C, TRMT112, TRMT1L, TSG101, TSLIG3A, TSLIG3B, TSR1, TUBA1A, TUBA1B, TUBA1C, TUBA4A, TUBB, TUBB2A, TUBB2B, TUBB3, TUBB4A, TUBB4B, TUBB6, TUBB8, TUFM, TWF1, TXN, TXNDC12, TXNDC5, U2AF1, U2AF2, U2SURP, UBA1, UBA52, UBAP2L, UBE2O, UBE2R2, UBR4, UBR5, UBTF, UBXN7, UGDH, UHRF1, ULBP2, UNC45A, UPF1, UQCRC1, UQCRC2, URB1, URB2, USO1, USP10, USP15, USP36, USP54, USP7, USP9X, UTP11, UTP14A, UTP15, UTP18, UTP20, UTP25, UTP3, UTP4, UTP6, VAPA, VAPB, VARS1, VASP, VAT1, VCP, VDAC1, VDAC2, VDAC3, VPS28, VPS37B, VRK1, VWA8, WARS1, WBP11, WDR1, WDR12, WDR18, WDR3, WDR33, WDR36, WDR43, WDR46, WDR5, WDR55, WDR74, WDR75, WDR77, WDR89, WTAP, XAB2, XPC, XPO1, XRCC1, XRCC5, XRCC6, XRN2, YARS1, YBX1, YBX3, YLPM1, YTHDC1, YTHDF2, YWHAB, YWHAE, YWHAG, YWHAQ, YWHAZ, YY1, ZBTB20, ZC3H11A, ZC3H14, ZC3H15, ZC3HAV1, ZCCHC17, ZFR, ZG16B, ZNF148, ZNF277, ZNF280C, ZNF326, ZNF384, ZNF638, ZNF706, ZRANB2, ZYX

Column: 42003_2026_10758_MOESM5_ESM.xlsx-Depletion_AP-MS-Gene_names
Genes (738): ABCD3, ABCF1, ABCF2, ABHD10, ACO1, ACOT7, ACOT9, ACTA1, ACTB, ACTG1, ACTN4, ADAR, AHCY, AHNAK, AKAP8L, ALDH18A1, ALDH1A3, ALDH1B1, ALDOA, ALYREF, ANXA1, ANXA2, AP2A1, AP2B1, AP2M1, AP3B1, AP3D1, AP3S1, ARGLU1, ARL6IP4, ASS1, ATAD3A, ATAD3B, ATP2A2, ATP5F1A, ATP5F1B, ATP5F1C, ATP5PO, BCAS2, BCCIP, BCLAF1, BOLA2, BOP1, BRCC3, BRIX1, BUB3, C1QBP, C1orf35, CAD, CALM2, CALU, CAMK2D, CAND1, CAPN1, CAPN2, CAPRIN1, CAPZA1, CAPZB, CARMIL1, CBX3, CCT2, CCT3, CCT4, CCT5, CCT6A, CCT7, CCT8, CD44, CDC5L, CDK11B, CENPV, CFL1, CHCHD3, CHERP, CIRBP, CLK3, CLTC, CMAS, CMSS1, CNBP, COPA, COPB1, COPE, CORO2A, CPOX, CPSF1, CPSF6, CRKL, CSNK1A1, CSNK2A1, CSRP2, CSTB, CTNND1, CTSB, DAP3, DARS1, DCAF7, DDB1, DDX1, DDX17, DDX18, DDX21, DDX24, DDX27, DDX39A, DDX39B, DDX3X, DDX41, DDX46, DDX47, DDX5, DDX52, DDX54, DDX56, DDX6, DHX15, DHX30, DHX57, DHX9, DKC1, DNAJA2, DNAJA3, DPM1, DPYSL2, DSG2, DSP, DSTN, EBNA1BP2, EEF1A1, EEF1G, EEF2, EFTUD2, EIF2AK2, EIF2S1, EIF2S2, EIF2S3, EIF3D, EIF4A1, EIF4A3, EIF5A, EIF5B, EIF6, ELAVL1, EMD, ENO1, EPM2A, EPPK1, EPRS1, ERH, ERP44, EWSR1, EXOSC10, EXOSC2, EXOSC3, EXOSC4, EXOSC5, EZR, FAM133B, FAM32A, FARSA, FARSB, FASN, FAU, FBL, FIP1L1, FLNA, FLNB, FLNC, FLOT1, FLOT2, FRG1, FTSJ3, FUS, FXR1, FXR2, G3BP1, G3BP2, G6PD, GANAB, GAPDH, GART, GCN1, GDF15, GFPT1, GMPS, GNL2, GNL3, GNL3L, GOLGA4, GRSF1, GRWD1, GSTP1, GTF3C1, GTF3C2, GTF3C5, GTPBP4, H1-0, H1-10, H1-2, H1-4, H2AC1, H2AC14, H2AC18, H2AC6, H2AX, H2AZ2, H2BC12, H2BC14, H2BC21, H2BC5, H3-3B, H3C1, H3C15, H4C1, HDAC1, HMGA1, HMGB1, HMGB2, HNRNPA0, HNRNPA1, HNRNPA2B1, HNRNPA3, HNRNPAB, HNRNPC, HNRNPD, HNRNPDL, HNRNPF, HNRNPH1, HNRNPH2, HNRNPH3, HNRNPK, HNRNPL, HNRNPM, HNRNPR, HNRNPU, HNRNPUL1, HP1BP3, HSD17B10, HSD17B4, HSDL2, HSP90AA1, HSP90AB1, HSP90B1, HSPA1B, HSPA4, HSPA5, HSPA8, HSPA9, HSPB1, HSPD1, IARS1, IDH1, IDH2, IDH3B, IGF2BP2, IGF2BP3, ILF2, ILF3, IMMT, IMPDH2, IPO5, ITGB4, JUP, KCMF1, KHDRBS1, KHSRP, KPNA6, KPNB1, KRR1, KRT18, KRT19, LARP4, LBR, LDHA, LDHB, LGALS1, LLGL1, LLGL2, LLPH, LMNA, LMNB1, LRPPRC, LRRC47, LRRC59, LSM14B, LUC7L, LUC7L2, LUC7L3, LYAR, MACROH2A1, MAGEB2, MAP7, MATR3, MCCC2, MCM3, MCM4, MCM5, MCM7, MDH2, MFAP1, MICAL1, MIF, MISP, MKI67, MOV10, MPRIP, MRPL1, MRPL11, MRPL13, MRPL14, MRPL15, MRPL16, MRPL17, MRPL18, MRPL19, MRPL2, MRPL20, MRPL21, MRPL22, MRPL23, MRPL24, MRPL27, MRPL28, MRPL3, MRPL30, MRPL33, MRPL37, MRPL38, MRPL39, MRPL4, MRPL40, MRPL43, MRPL44, MRPL45, MRPL46, MRPL47, MRPL48, MRPL50, MRPL53, MRPL57, MRPL58, MRPS10, MRPS11, MRPS12, MRPS14, MRPS15, MRPS16, MRPS17, MRPS18B, MRPS2, MRPS21, MRPS22, MRPS23, MRPS24, MRPS25, MRPS26, MRPS27, MRPS28, MRPS30, MRPS31, MRPS33, MRPS34, MRPS35, MRPS5, MRPS6, MRPS7, MRPS9, MRTO4, MTDH, MTHFD2, MVB12A, MYBBP1A, MYH10, MYH14, MYH9, MYL12A, MYL6, MYO1B, MYO1C, MYO1D, MYO6, NAP1L1, NAP1L4, NAT10, NAXE, NDUFA10, NDUFA5, NDUFS2, NDUFS3, NDUFS7, NIFK, NIP7, NKRF, NME1, NME1-NME2, NOC2L, NOC3L, NOL6, NOL8, NOLC1, NONO, NOP10, NOP16, NOP2, NOP53, NOP56, NOP58, NOSIP, NPM1, NPM3, NSA2, NSUN2, NUCLEOLIN, NUDT21, NUP155, PABPC1, PABPC4, PABPN1, PAICS, PAK1IP1, PALLD, PARK7, PARP1, PCBP1, PCBP2, PCK2, PCMT1, PCNA, PDCD11, PDIA3, PDIA6, PDLIM7, PDP1, PES1, PFKL, PFKP, PFN2, PGAM5, PGK1, PHB1, PHB2, PHF6, PHGDH, PKM, PKP2, PKP3, PLEC, PM20D2, PNN, PNPLA6, POLDIP2, POLR1E, POLRMT, POP1, PPA1, PPA2, PPAN-P2RY11, PPIA, PPIB, PPIL4, PPM1G, PPP1CA, PPP1CB, PPP1CC, PRDX1, PRDX2, PRDX3, PRDX5, PRKDC, PRKRA, PRMT1, PRMT5, PRP4K, PRPF19, PRPF38B, PRPF8, PRPS1, PRRC2A, PSMD3, PTBP1, PTCD3, PTPRK, PUF60, PUM3, PWP1, PWP2, PYGB, PYGL, RACK1, RALY, RAN, RANBP2, RBBP4, RBM12B, RBM14, RBM28, RBM34, RBM39, RBMX, RCC1, RCC2, RCN2, RFC1, RIOX2, RNPS1, RP9, RPF1, RPF2, RPL10, RPL10A, RPL11, RPL12, RPL13, RPL13A, RPL14, RPL15, RPL17, RPL18, RPL18A, RPL19, RPL21, RPL22, RPL22L1, RPL23, RPL23A, RPL24, RPL26, RPL27, RPL27A, RPL28, RPL29, RPL3, RPL30, RPL31, RPL32, RPL34, RPL35, RPL35A, RPL36, RPL36A, RPL37, RPL37A, RPL38, RPL39, RPL3L, RPL4, RPL5, RPL6, RPL7, RPL7A, RPL7L1, RPL8, RPL9, RPLP0, RPLP1, RPLP2, RPN1, RPS10, RPS11, RPS12, RPS13, RPS14, RPS15, RPS15A, RPS16, RPS17, RPS18, RPS19, RPS2, RPS20, RPS23, RPS24, RPS25, RPS26, RPS27, RPS27A, RPS27L, RPS28, RPS29, RPS3, RPS3A, RPS4X, RPS5, RPS6, RPS7, RPS8, RPS9, RPSA, RRBP1, RRP1, RRP12, RRP1B, RRP9, RRS1, RSL1D1, RSL24D1, RTCB, RUVBL1, RUVBL2, S100A10, S100A4, S100A6, SACK1H, SAFB, SAMHD1, SART1, SBF1, SDHA, SDHB, SEC16A, SEC23IP, SEH1L, SERBP1, SERPINB1, SERPINH1, SF1, SF3B1, SF3B2, SF3B3, SFPQ, SGPL1, SHKBP1, SIAH1, SIRT5, SLC25A1, SLC25A10, SLC25A11, SLC25A3, SLC25A4, SLC25A5, SLC25A6, SLC2A1, SLIRP, SMARCA5, SMU1, SNRNP200, SNRNP27, SNRPA1, SNRPD1, SNRPD2, SNRPD3, SNRPE, SNRPF, SNRPG, SNRPN, SNU13, SON, SPATS2L, SREK1IP1, SRP14, SRP72, SRP9, SRRM1, SRRM2, SRSF1, SRSF10, SRSF11, SRSF2, SRSF3, SRSF5, SRSF6, SRSF7, SRSF9, SSB, SSR4, SSRP1, STAU1, STRAP, SUN1, SUPT16H, SYNCRIP, TAF15, TAF2, TARDBP, TBL3, TCP1, TECR, TES, TFAM, TFB1M, TFG, THRAP3, TJP1, TKT, TMA16, TMA7, TMOD3, TMPO, TOP1, TOR4A, TPM3, TRA2B, TRIM28, TRIM32, TRMT10C, TSG101, TUBA1B, TUBA1C, TUBB, TUBB2A, TUBB2B, TUBB3, TUBB4A, TUBB4B, TUBB6, TUBB8, TUFM, TXN, U2AF1, U2AF2, U2SURP, UBA52, UBE2O, UIMC1, UPF1, UQCRC2, UTP18, VDAC1, VDAC2, VPS28, WARS1, WDR1, WDR12, WDR3, WDR36, WDR43, WDR89, XPO1, XRCC5, XRCC6, XRN2, YBX1, YLPM1, YWHAE, YWHAZ, ZCCHC17, ZFP36L1, ZNF593

Column: 42003_2026_10758_MOESM5_ESM.xlsx-GTPBP4-APMS-D1D2-H_vs_WT-M-Gene_names
Genes (1110): ABCD3, ABCE1, ABCF1, ABCF2, ABLIM1, ACADVL, ACAP2, ACAT1, ACIN1, ACLY, ACO1, ACOT9, ACP1, ACTA1, ACTB, ACTG1, ACTG2, ACTN1, ACTN4, ACTR1A, ACTR3, ADAR, ADIRF, AFG2A, AFG3L2, AGPS, AHCY, AHNAK, AHSA1, AIFM1, AIMP1, AKAP12, AKAP8, AKAP8L, ALDH18A1, ALDH1A3, ALDH1B1, ALDOA, ALYREF, ANKFY1, ANXA1, ANXA2, ANXA3, AP3B1, AP3D1, AP3M1, AP3S1, API5, ARCN1, ARF1, ARGLU1, ARHGEF10, ARHGEF2, ARK2N, ARL6IP4, ASNS, ASS1, ATAD3A, ATAD3B, ATP1A1, ATP1B3, ATP2A2, ATP5F1A, ATP5F1B, ATP5F1C, ATP5F1D, ATP5IF1, ATP5MG, ATP5PB, ATP5PD, ATP5PO, ATP6V1A, ATXN2L, BAG3, BCCIP, BCLAF1, BLOC1S2, BMS1, BOLA2, BOP1, BRD9, BRIX1, BSG, BUB3, BUD13, C11orf58, C11orf98, C19orf33, C19orf53, C1QBP, C1orf35, CACTIN, CAD, CALM2, CALR, CALU, CAMK2D, CAMSAP3, CAND1, CANX, CAP1, CAPN1, CAPN2, CAPRIN1, CAPZA1, CAPZA2, CAPZB, CARM1, CAVIN1, CBX3, CBX5, CCAR1, CCAR2, CCDC124, CCDC86, CCT2, CCT3, CCT4, CCT5, CCT6A, CCT6B, CCT7, CCT8, CD44, CDC37, CDC42, CDCP1, CDH1, CDK1, CDK11B, CEBPZ, CENPE, CFL1, CHCHD1, CHCHD3, CHD4, CHERP, CIRBP, CKAP4, CKB, CKMT1A, CLK1, CLNS1A, CLTC, CMBL, CNBP, CNP, COPA, COPB1, COPB2, COPE, COPG1, COPRS, COPS2, COPS4, COPS5, COPS6, COPZ1, COX4I1, COX5A, COX5B, COX6A1, CPOX, CPSF4, CPSF6, CPSF7, CPT1A, CRIP1, CRKL, CROCC, CSE1L, CSNK1A1, CSNK2A1, CSNK2A2, CSNK2B, CSTF1, CTNNA1, CTNNB1, CTNND1, CTSB, CTTN, CUL1, CWC25, CWF19L2, CYB5B, CYC1, CYFIP1, DAP3, DARS1, DBN1, DCAF1, DCAF13, DCAF7, DCTN2, DDB1, DDOST, DDX1, DDX17, DDX18, DDX21, DDX23, DDX24, DDX27, DDX39A, DDX39B, DDX3X, DDX41, DDX46, DDX47, DDX5, DDX56, DEK, DHX15, DHX30, DHX35, DHX38, DHX40, DHX8, DHX9, DIAPH1, DIMT1, DKC1, DNAH17, DNAJA1, DNAJA2, DNAJA3, DNAJB11, DNAJC16, DPM1, DPP7, DPY19L1, DPYSL2, DRG1, DSG2, DSP, DSTN, DYNC1H1, EBNA1BP2, ECT2L, EDF1, EEF1A2, EEF1B2, EEF1D, EEF1G, EEF2, EFHD1, EFTUD2, EHD3, EIF1, EIF1AX, EIF2S1, EIF2S3, EIF3A, EIF3B, EIF3C, EIF3D, EIF3E, EIF3F, EIF3G, EIF3H, EIF3I, EIF3K, EIF3L, EIF3M, EIF4A1, EIF4A3, EIF4B, EIF4E, EIF4G1, EIF4H, EIF5A, EIF5B, EIF6, ELAVL1, ELOB, ELOC, ELOF1, ELP1, EMD, EML4, ENO1, ENY2, EPHB6, EPPK1, EPRS1, ERBIN, ERH, ERLIN1, ERLIN2, ESYT2, EWSR1, EXOSC10, EXOSC2, EXOSC3, EXOSC4, EXOSC9, EZR, FAM133B, FAM32A, FARSA, FARSB, FASN, FAU, FBL, FEN1, FIP1L1, FLII, FLNA, FLNB, FLNC, FLOT1, FLOT2, FRG1, FTSJ3, FUBP1, FUS, FXR1, G3BP1, G3BP2, G6PD, GAA, GANAB, GAPDH, GAPVD1, GART, GCN1, GDF15, GEMIN5, GFPT1, GLS2, GLUD1, GNB2, GNL2, GNL3, GNL3L, GOLGB1, GPATCH1, GPI, GPS1, GRWD1, GSPT1, GSTO1, GSTP1, GTF2F1, GTF2F2, GTF2I, GTPBP4, H1-0, H1-10, H1-2, H1-4, H2AC14, H2AC21, H2AC6, H2AX, H2AZ2, H2BC12, H2BC14, H2BC21, H3-7, H3C15, H4C1, HADHA, HADHB, HAPLN4, HDAC1, HDAC6, HDAC7, HLA-A, HMGA1, HMGA2, HMGB1, HMGB2, HMGN1, HMGN2, HMGN4, HNRNPA0, HNRNPA1, HNRNPA2B1, HNRNPA3, HNRNPAB, HNRNPC, HNRNPD, HNRNPDL, HNRNPF, HNRNPH1, HNRNPH2, HNRNPH3, HNRNPK, HNRNPL, HNRNPM, HNRNPR, HNRNPU, HP1BP3, HSD17B10, HSD17B4, HSP90AA1, HSP90AB1, HSP90B1, HSPA1B, HSPA4, HSPA5, HSPA6, HSPA8, HSPA9, HSPB1, HSPD1, HSPE1, HSPH1, HTATSF1, HYOU1, IARS1, IDH1, IDH3B, ILF2, ILF3, IMMT, IMP3, IMPA1, IMPDH2, INPP5K, IPO5, IPO8, IPO9, IQGAP1, ISYNA1, ITGA3, ITGA6, ITGB1, ITGB4, ITGB6, IVNS1ABP, JAK1, JUP, KARS1, KATNAL2, KCNMB3, KCTD2, KCTD5, KHDRBS1, KHSRP, KIF11, KIF5B, KLC1, KLC3, KPNA1, KPNA2, KPNA4, KPNA6, KPNB1, KRT18, KRT19, LBR, LDHA, LDHB, LETM1, LGALS1, LGALS3, LIMA1, LLPH, LMAN1, LMNA, LMNB1, LMNB2, LONP1, LRBA, LRPPRC, LRRC59, LRRFIP1, LSG1, LSM14A, LSM4, LTV1, LUC7L, LUC7L2, LUC7L3, LYAR, MACROH2A1, MAGEB2, MAGOHB, MAOB, MAP3K7, MAP4, MAP7, MAT2A, MATR3, MCCC2, MCM2, MCM3, MCM4, MCM5, MCM6, MCM7, MCTS1, MDH2, MED19, MFAP1, MGST1, MIF, MISP, MOB2, MORF4L2, MPHOSPH10, MRPL11, MRPL14, MRPL4, MRPL40, MRPL46, MRPL48, MRPL55, MRPL57, MRPS10, MRPS11, MRPS12, MRPS14, MRPS15, MRPS17, MRPS2, MRPS22, MRPS23, MRPS26, MRPS27, MRPS28, MRPS31, MRPS33, MRPS34, MRPS35, MRPS6, MRPS7, MRPS9, MRTO4, MT-CO2, MTA2, MTCH2, MTDH, MTHFD1, MTHFD1L, MTHFD2, MTMR14, MTRFR, MYCBP, MYH10, MYH14, MYH9, MYL1, MYL12A, MYL6, MYO1B, MYO1C, MYO1D, MYO6, MYOF, NAMPT, NAP1L1, NARS1, NASP, NAT10, NCLN, NDUFA10, NDUFA5, NDUFA9, NDUFB10, NDUFS1, NDUFS2, NDUFS3, NDUFS5, NDUFS6, NDUFV1, NELFB, NELFE, NHP2, NIFK, NIP7, NKAP, NKAPD1, NLE1, NME1, NOB1, NOC2L, NOC3L, NOC4L, NOL6, NOLC1, NONO, NOP14, NOP16, NOP2, NOP56, NOP58, NOSIP, NPEPPS, NPM1, NPM3, NQO1, NSA2, NSF, NSRP1, NSUN2, NT5C2, NUCLEOLIN, NUDC, NUDT21, NUP107, NUP133, NUP155, NUP160, NUP188, NUP205, NUP214, NUP93, OAT, OTUD4, P4HB, PABPC1, PABPC4, PABPN1, PAF1, PAICS, PAK1IP1, PALM2AKAP2, PARK7, PARP1, PCBP1, PCBP2, PCK2, PCMT1, PCNA, PDAP1, PDCD11, PDHA1, PDHB, PDIA3, PDIA4, PDIA6, PDLIM7, PDP1, PDS5A, PES1, PFKFB2, PFKFB3, PFKFB4, PFKL, PFKM, PFKP, PFN1, PGAM1, PGAM5, PGK1, PGM3, PGRMC1, PHB1, PHB2, PHF5A, PHF6, PHGDH, PIN4, PKM, PKP2, PKP3, PLEC, PLIN3, PNN, PNPLA6, PODXL, POLDIP3, POLR1F, POLR2B, POLR2H, PPA1, PPAN-P2RY11, PPIA, PPIB, PPIG, PPIL3, PPIL4, PPM1B, PPM1G, PPP1CA, PPP1CB, PPP1R12A, PPP1R13L, PPP2R1A, PPP2R2A, PPP4C, PPP6C, PRAG1, PRDX1, PRDX2, PRDX3, PRDX4, PRDX6, PRKAR1A, PRKCSH, PRKDC, PRMT1, PRMT5, PRP4K, PRPF19, PRPF31, PRPF38A, PRPF38B, PRPF4, PRPF40A, PRPF6, PRPF8, PRPS2, PRRC2A, PSIP1, PSMA1, PSMA2, PSMA3, PSMA4, PSMA5, PSMA6, PSMA7, PSMB1, PSMB2, PSMB4, PSMB5, PSMC1, PSMC2, PSMC3, PSMC4, PSMC5, PSMC6, PSMD1, PSMD10, PSMD11, PSMD12, PSMD13, PSMD14, PSMD2, PSMD3, PSMD4, PSMD6, PSMD7, PSMD8, PSME3, PSPC1, PTBP1, PTCD3, PTMA, PTS, PUF60, PUM3, PYCR1, PYCR2, PYGB, PYGL, PYM1, QPCTL, RAB13, RAB3B, RAB3D, RAB6B, RACK1, RALY, RAN, RANBP1, RANBP2, RARS1, RBBP4, RBBP6, RBBP7, RBIS, RBM10, RBM14, RBM17, RBM25, RBM3, RBM39, RBM6, RBMX, RCC1, RCC2, RCL1, RCN2, RHOG, RIOK1, RNH1, RNPS1, ROCK1, ROCK2, RP9, RPA1, RPF1, RPF2, RPL10, RPL10A, RPL11, RPL12, RPL13, RPL13A, RPL14, RPL15, RPL17, RPL18, RPL18A, RPL19, RPL21, RPL22, RPL22L1, RPL23, RPL23A, RPL24, RPL26, RPL27, RPL27A, RPL28, RPL29, RPL3, RPL30, RPL31, RPL32, RPL34, RPL35, RPL35A, RPL36, RPL36A, RPL37, RPL37A, RPL38, RPL4, RPL5, RPL6, RPL7, RPL7A, RPL7L1, RPL8, RPL9, RPLP0, RPLP1, RPLP2, RPN1, RPN2, RPS10, RPS11, RPS12, RPS13, RPS14, RPS15, RPS15A, RPS16, RPS17, RPS18, RPS19, RPS19BP1, RPS2, RPS20, RPS23, RPS24, RPS25, RPS26, RPS27, RPS27A, RPS27L, RPS28, RPS29, RPS3, RPS3A, RPS4X, RPS5, RPS6, RPS7, RPS8, RPS9, RPSA, RRBP1, RRP1, RRP12, RRP15, RRP1B, RRP9, RRS1, RSL1D1, RSL24D1, RTCB, RTRAF, RUVBL1, RUVBL2, S100A4, S100A6, S100A7, S100A8, SACK1H, SAFB, SAMHD1, SAP30BP, SARNP, SART1, SART3, SCN11A, SCYL2, SDF4, SDHA, SEC13, SEC16A, SEC23IP, SEC24C, SEPTIN10, SEPTIN11, SEPTIN7, SEPTIN9, SERBP1, SERF2, SERPINH1, SET, SF1, SF3A1, SF3A2, SF3A3, SF3B1, SF3B2, SF3B3, SF3B5, SFN, SFPQ, SFXN3, SHMT2, SKP1, SLAIN2, SLC16A1, SLC1A5, SLC25A1, SLC25A10, SLC25A11, SLC25A12, SLC25A22, SLC25A3, SLC25A5, SLC25A6, SLC2A1, SLC3A2, SLC7A5, SLIRP, SLU7, SLX9, SMARCA5, SMC3, SMCHD1, SMNDC1, SMU1, SNIP1, SNRNP200, SNRNP27, SNRNP40, SNRNP70, SNRPA, SNRPB, SNRPD1, SNRPD2, SNRPD3, SNRPE, SNRPF, SNRPG, SNU13, SON, SPCS2, SPIN1, SPINDOC, SPTLC1, SREK1, SREK1IP1, SRP14, SRP19, SRP68, SRP72, SRP9, SRRM1, SRRM2, SRRT, SRSF1, SRSF10, SRSF11, SRSF2, SRSF3, SRSF6, SRSF7, SRSF9, SSBP1, SSR4, SSRP1, ST13, STARD9, STEEP1, STIP1, STK38, STK38L, STRAP, STT3B, SUB1, SUCLA2, SUMO3, SUPT16H, SWI5, SYNCRIP, SYNE2, TAB1, TAB2, TAB3, TAF15, TAF2, TAF4, TARDBP, TBC1D10B, TBL3, TCOF1, TCP1, TECR, TES, TFAM, TFRC, THRAP3, TIMM44, TJP1, TKT, TLN1, TM9SF3, TMA16, TMA7, TMED10, TMED7-TICAM2, TMED9, TMOD3, TMPO, TMSB10, TNPO1, TOMM40, TOP1, TPI1, TPM3, TPM4, TRA2A, TRA2B, TRAP1, TRIM21, TRIM28, TRIM4, TRMT10C, TRMT112, TSLIG3B, TSN, TSR1, TUBA1B, TUBA1C, TUBB, TUBB2A, TUBB3, TUBB4A, TUBB4B, TUBB6, TUBB8, TUFM, TXN, TXNDC12, U2AF1, U2AF2, U2SURP, UBA1, UBA52, UBAP2L, UBE2O, UGDH, UGGT1, UQCR10, UQCRC1, UQCRC2, USO1, USP15, USP7, UTP18, UTP4, VAPA, VARS1, VASP, VAT1, VCP, VDAC1, VDAC2, VDAC3, WARS1, WBP11, WDR12, WDR3, WDR36, WDR43, WDR74, WDR77, WRNIP1, XPO1, XPOT, XRCC5, XRCC6, XRN2, YARS1, YBEY, YBX1, YLPM1, YWHAB, YWHAE, YWHAG, YWHAH, YWHAQ, YWHAZ, ZC3H15, ZCCHC17, ZNF593, ZNF706, ZNF765, ZYX
